Paper: PMC11395584
Gene lists read by software from the paper's tables and supplementary files (Rummagene). Names were converted to human gene symbols, whatever the organism studied; row order is not kept.

Column: ijms-25-09567.nxml-Table_4-Groups
Genes (5): CP, PC, COL1A2, RGN, ASAH1
